Paper: PMC6761109
Source: Rummagene, which extracts columns of genes from supplementary tables. Genes are given as human symbols even where the study used another organism, and not in the table's order.

Column: 41467_2019_12291_MOESM9_ESM.xlsx-Fig_3B_Supplementary_Figure_6-Fig_3B_Supplementary_Figure_6; 41467_2019_12291_MOESM9_ESM.xlsx-Fig_4B_Supplementary_Figure_8-Fig_4B_and_Supplementary_Figure_8; 41467_2019_12291_MOESM8_ESM.xlsx-Supplementary_Data3-Transcription_factors_that_show_significant_tumor_type_specificity; 41467_2019_12291_MOESM7_ESM.xlsx-Supplementary_Data2-PSIONIC-inferred_Transcription_Factor_Activities_of_TCGA_patients_W
Caption: RNA-seq data have been deposited in the Gene Expression Omnibus accession number GSE114964 and GSE1**2**  Source Data
Genes (352): ALX1, AR, ARID3A, ARID3B, ARID5B, ARNT2, ASCL2, ATF3, ATF4, ATF5, ATF6, ATF7, ATOH8, BACH2, BARX1, BATF, BCL11A, BCL6, BCL6B, BHLHE40, BHLHE41, BMAL1, BPTF, BRCA1, CBFB, CEBPA, CEBPB, CEBPD, CEBPG, CEBPZ, CREB1, CREB3, CREB3L1, CREB3L2, CREB5, CREM, CTCFL, DBP, DDIT3, DLX3, DNMT1, E2F2, E2F4, E2F6, E2F8, EBF1, EGR2, EGR3, ELF1, ELF2, ELF3, ELF4, ELF5, ELK1, ELK3, ELK4, ENO1, EPAS1, ERG, ESR1, ESRRA, ESRRG, ETS1, ETS2, ETV5, ETV6, ETV7, FLI1, FOS, FOSB, FOXA1, FOXA2, FOXC1, FOXF1, FOXF2, FOXI1, FOXJ1, FOXJ2, FOXJ3, FOXK1, FOXL2, FOXM1, FOXN3, FOXO1, FOXO3, FOXO4, FOXP1, FOXP3, FOXQ1, FUBP1, GATA2, GATA3, GATA4, GLI1, GLI2, GLI3, GLIS2, GLIS3, GRHL1, GSC, HES1, HES2, HEY1, HEY2, HIC1, HIC2, HIF1A, HIVEP1, HIVEP2, HLTF, HMG20B, HNF1A, HNF1B, HNF4G, HOXA1, HOXA2, HOXA3, HOXA9, HOXB13, HOXB6, HOXB7, HOXB9, HOXC10, HOXC13, HOXC6, HOXC8, HOXC9, HOXD10, HOXD13, HSF1, HSF2, HSF4, ID4, IRF1, IRF2, IRF3, IRF4, IRF5, IRF7, IRF8, IRF9, IRX1, IRX5, JDP2, JUN, KLF12, KLF13, KLF3, KLF6, KLF8, KMT2A, LCOR, LIN54, MAFB, MAFF, MAX, MBD2, MECOM, MEF2A, MEF2B, MEF2D, MEIS1, MESP1, MITF, MLXIPL, MNT, MNX1, MSX1, MTF1, MXI1, MYBL2, MYC, MYPOP, MZF1, NFAT5, NFATC1, NFATC2, NFATC3, NFATC4, NFE2, NFE2L2, NFIA, NFIB, NFIX, NFKB1, NFKB2, NFYA, NFYB, NFYC, NPAS2, NR1D1, NR1H2, NR2C1, NR2C2, NR2F1, NR2F6, NR3C1, NR3C2, NR4A1, NR4A2, NR4A3, NR5A1, NR5A2, NRF1, ONECUT2, PAX2, PAX6, PAX8, PAX9, PBX1, PBX2, PBX3, PGR, PITX1, PITX2, PKNOX1, PKNOX2, PLAG1, PLAGL1, POU2F2, POU5F1, POU5F1B, POU6F1, PPARD, PPARG, PRDM1, PRDM4, PURA, RARB, RARG, RBPJ, REL, RELA, RELB, REST, RFX1, RFX2, RFX3, RFX5, RFX7, RORA, RORC, RREB1, RUNX1, RUNX2, RUNX3, RXRB, RXRG, SMAD1, SMAD2, SMAD3, SMAD4, SMARCC1, SMARCC2, SOX11, SOX12, SOX17, SOX18, SOX4, SOX6, SOX7, SOX8, SOX9, SP4, SP5, SPI1, SPIB, SREBF1, SREBF2, SRF, STAT1, STAT2, STAT3, STAT4, STAT5A, STAT5B, STAT6, TBP, TBX1, TBX15, TBX2, TBX3, TCF12, TCF15, TCF3, TCF4, TCF7, TCF7L2, TCFL5, TEAD1, TEAD3, TEAD4, TEF, TFAP2A, TFAP2C, TFAP4, TFCP2, TFCP2L1, TFDP1, TFE3, TFEB, TFEC, TGIF1, TGIF2, THRA, THRB, TP53, TP63, TP73, TWIST1, TWIST2, USF1, USF2, WT1, YBX1, YY1, ZBTB1, ZBTB14, ZBTB18, ZBTB3, ZBTB33, ZBTB4, ZBTB49, ZBTB6, ZBTB7A, ZEB1, ZFHX3, ZFX, ZIC1, ZIC4, ZKSCAN3, ZNF143, ZNF202, ZNF219, ZNF232, ZNF274, ZNF282, ZNF32, ZNF35, ZNF350, ZNF384, ZNF410, ZNF423, ZNF524, ZNF589, ZNF652, ZNF713, ZNF740, ZNF75A, ZNF76, ZNF784, ZSCAN16

Column: 41467_2019_12291_MOESM9_ESM.xlsx-Supplementary_Figure_10-Unnamed_1
Caption: RNA-seq data have been deposited in the Gene Expression Omnibus accession number GSE114964 and GSE1**2**  Source Data
Genes (8): CCL2, CD274, IL15, IL1A, IL1B, MITF, MYC, SVEP1
